Paper: PMC7296079
Source: Rummagene, which extracts columns of genes from supplementary tables. Genes are given as human symbols even where the study used another organism, and not in the table's order.

Column: fgene-11-00544.nxml--Candidate
Caption: candidate genes found in BTAs 2, 6, 9, 12, 13, 16, 21, and 29 (**Table 3**)  Candidate regions for selection obtained from RSB analyses between the admixed and East African Shorthorn Zebu cattle populationsgenesENSBTAG00000047288–SIDT1TBX19COPA, PEX19, ATP1A2, KCNJ10GBA, MTX1AK5NTRK2CFDP1CDC20BRNF144BKCNMA1
Genes (8): AK5, CDC20B, CFDP1, KCNMA1, NTRK2, RNF144B, SIDT1, TBX19
